Source: Rummagene, which extracts columns of genes from supplementary tables. Genes are given as human symbols even where the study used another organism, and not in the table's order.

Genes (116): SLC2A3 CXCL3 INSIG2 BNIP3 RNF122 JUN HES1 KCTD11 FGF11 PRSS53 CEBPB GDF15 BNIP3L AKR1B10 GPC2 PFKFB4 TSPAN1 TNIP3 RCOR2 EDN2 PPP1R3G INKA1 VEGFA NOG SPRY1 MNMIP1 BHLHE40 MAFF MAPK15 MAMDC4 MXI1 VLDLR POFUT4 ALDH1A1 EGR1 IRAK2 IER3 GPR146 EGLN3 RAB40C ICAM5 COL9A3 PTGS2 VASN HES7 LENG8 METRNL ANGPTL4 FOXD1 NFKBIA ANKZF1 IGFBP3 MAP2K6 DDIT4 RARA ADM ISYNA1 ZNF503 HILPDA IL6 IL1A NDRG1 ANKRD37 TBX1 ZNF296 HK2 DBP CHAC1 ANKRD1 PPFIA4 KDM6B NAGS CXCL2 KRT34 SH3BP2 MZF1 MAFK PRRT2 PIK3IP1 KDM3A EFNA1 CCNG2 HEY1 IZUMO4 CCL2 BIRC3 SCARA5 YJEFN3 ARK2C FAM110C ENO2 PDGFB GNB3 CXCL1 PER1 RASSF7 PPP1R3C RAB3A RHBDL1 PDK1 EFNA3 VAMP1 PLXNB3 NFIL3 AMH NFKBIE PPP2R5B TXNIP JUNB BHLHE41 FGFR2 FZD8 CA9 SLC2A1 TNFAIP3 FBXO2
Column: mBio.00617-20-st002.docx-0-Table_S2_List_of_differentially_expressed_genes_DEGs_in_each_comparison_4

Paper: PMC7157822
